Paper: PMC12230005 (part 7 of 7)
Gene lists read by software from the paper's tables and supplementary files (Rummagene). Names were converted to human gene symbols, whatever the organism studied; row order is not kept.

Column: Table3.xlsx-Tregs-names
Genes (1949): PNKD, DBNL, PDCD2, SSBP4, MRPL27, PSMB10, GALM, MPZL3, COTL1, SLC37A3, PGLS, CMC2, NASP, PSTPIP1, RPS3A, CCDC12, APOL3, LEPROTL1, EIF4E2, SPN, COX6A1, CDKN1B, CELF2, CD99, KBTBD2, GZMK, DTNBP1, GPBP1L1, SHISA5, JAKMIP1, PAN3, CARD8, FBXO21, MACF1, ORMDL1, SH3BP5, HNRNPH3, MLLT6, PSME1, ELP5, BOLA3, ANAPC16, LMAN1, CTSS, SERF2, MEAF6, ANP32E, MRPL28, NRGN, UPF3A, ZNF655, EIF4B, CSDE1, RNF103, AP3S1, SELENOW, LCK, COX5A, B3GAT3, SERINC1, HSF2, CENPX, TMED1, GZMH, CALM2, FUOM, POR, ADISSP, PIK3IP1, BTG1, GADD45G, SYTL3, COA8, TNFRSF14, UFC1, SESN1, CDK16, DNAJA4, SON, PABPC1, PNN, CD3E, SGTB, ARRB2, CTNNBL1, MACO1, STK24, TMEM109, LCP1, STMP1, CD2, BUD23, FAM174C, HADHB, CCNH, FCHSD2, SAFB2, ACTB, PRKCQ, TMEM259, ITGB7, PYHIN1, HELB, SLC39A4, COPS9, AEBP2, SLA, SNRPD2, RPS6KB2, ATP5ME, RNPC3, DDIT4, SPATS2L, RFNG, RPS17, GLRX, NAA16, TMEM107, DCTN3, NFKBIA, LAMP1, NOP10, ANXA1, UBE2A, ATP1A1, PIM3, MYADM, CIAO2B, ARHGAP30, PRKCB, PDCD5, CHCHD5, TEX264, SLU7, NDUFA1, C1orf35, CMTM8, VIRMA, TMEM156, HNRNPA2B1, NME3, PPP1R15A, MGAT4A, WDR74, HDDC2, STN1, NMI, SEC62, RNF145, PTS, RBMX, SELENOS, ORAI1, MXRA7, CLEC2B, SAR1A, GSTP1, MPHOSPH8, SKI, ERP44, MRPS5, POLR2L, CDC40, MAF, HPS4, ZNF326, CAMLG, GRHPR, HAPLN3, PWP1, FKBP8, ITGAE, MT-CO3, CTDNEP1, SELPLG, FRMD4B, OSTC, CTSA, DCP1A, RPS11, BRD4, SLCO3A1, ZBTB1, SYNE2, HPS1, PPP1CC, HLA-DRB5, CAPN7, GOLGA8A, PFDN1, ATP5MC2, CHMP7, TXN, LMAN2, STRAP, CCAR1, NUCB1, TMEM14B, MPV17, GCC2, POLR3E, POM121, CENPV, SLC75A1, DUSP1, TNRC6A, HLA-A, ZER1, UBR5, IFI6, ARRDC3, HCLS1, POLR1F, CTSD, TRIR, KIF5B, FMNL1, TPM3, FAM89B, MT-ATP8, SETD1B, DHRS4L2, SUPT20H, ZDHHC5, TBCC, UBALD2, LDHA, FBXO3, SHFL, FKBP5, SNRNP40, HLA-DQA1, MAP4, APPL1, ATAD1, DOCK2, PPP3CB, RFLNB, RRP15, YJU2B, REL, ARL6IP5, TMED10, H1-2, SHKBP1, TP53INP1, ATP6V0E1, SNX6, GOLGB1, ABHD17A, ATG2A, ABCC1, TMEM160, RICTOR, CUTA, LAP3, NHP2, PSMB9, WDR13, RGPD2, DGKZ, SFXN1, MYLIP, RRS1, LMNA, EMB, PPDPF, CRTC2, APOL2, IRS2, DSTN, PTPMT1, IQGAP2, SPPL2A, PARP10, SEPTIN9, FIS1, ILF2, CD37, GAR1, LMBR1L, CD84, UQCRFS1, COXFA4, UBE2I, SDHA, GTF3C6, TBC1D15, CTLA4, LAMTOR4, SPTLC1, SPCS2, USP34, NUDT21, LSM14A, JAK1, NEU1, FAM177A1, IREB2, CREM, SERPINB1, ATP5MF, RYBP, UBE2B, CST7, JPT1, ZNF32, CHD7, FOXN3, HNRNPR, ATXN1, ANXA6, ANKRD49, POLB, RABGGTB, ZFAND2B, NUTF2, CCSER2, ANKRD11, FBXO6, EPSTI1, TRA2B, C15orf61, COMT, ELP2, EIF3M, HP1BP3, SMCHD1, GADD45B, SH3TC1, CPNE3, SQOR, NUP54, RNF11, ATP8B2, TMSB4X, SGK1, VAMP8, SPTY2D1, GNA13, COX6C, CENPC, PSME4, HIP1R, RPL27, G2E3, LYSMD2, CCDC124, TOB1, SNIP1, RPL9, TAF10, CMTM7, IFITM3, MEX3C, CTDSPL2, IRF1, HLA-E, RPL37A, CDS2, TDP2, NAP1L1, NDUFB2, ATP6AP2, LRRFIP1, RBM34, NCOR1, HLA-B, GNG2, RBCK1, LSP1, TSPYL4, ARHGAP15, UBE2N, TIGIT, ZRANB1, MRPL54, LSR, CCDC91, RSBN1, CHID1, S1PR4, TSPO, MRPS15, NDUFB11, ATP5PD, BHLHE40, LZTS3, CITED2, PTPN1, MPRIP, MAP2K7, EBNA1BP2, MRFAP1, THOC1, METTL26, NUP98, XAB2, SAMSN1, DLST, RP9, EVL, MRPL40, HEXIM1, RPIA, MAPKAP1, POP5, DENR, GBP2, LGALS3, ISCU, PDAP1, DNAJC2, ULK1, RNF167, DDT, PRPF40A, CDC37, EHBP1L1, SSBP1, SIRPG, NCKAP1L, IPCEF1, GARRE1, PPM1G, SELENOF, ARPC5L, SNRPB, AP2M1, MVP, SF3B5, CCNT1, ATP5MC1, RAB5C, NDUFS6, SMN1, NDUFB7, NCOA4, SLC35D2, SRSF1, SHARPIN, ST6GALNAC1, BID, ZNF721, LRRC75A, RNH1, TIFA, MIA3, P2RY8, PPP1R18, TUSC2, ATP6V1F, SRSF10, RPS27, PSMD8, CHST11, VAMP5, MICOS10, EIF3G, PMVK, USP9X, ACAA1, PCSK1N, OPTN, IL2RA, SATB1, LARS1, RPS4Y1, DUSP2, PRKDC, COX6B1, PDCD10, HINT2, NDUFB10, ARL6IP1, RIF1, TM9SF3, BTBD6, UQCRC1, CNOT8, THUMPD2, H2AZ2, ABCG1, TGFBR2, GRAMD1A, CD74, MAPKAPK2, PLAAT4, TESC, NDUFAF8, ARID1B, MT-CO1, RPL10A, ITGAL, HSPB1, TAPBP, STAT4, PTGER4, GJB6, MDFIC, PHYKPL, UHMK1, CHORDC1, SLC52A2, ECH1, STX5, SPG21, NSMCE1, ELOC, SKIL, TAOK3, MRTO4, ADNP2, CFAP97, TUBB4B, SOCS1, OXNAD1, PPIL4, KIAA1143, SIGIRR, PELI2, POLE4, TMEM243, JUNB, S100A10, HPRT1, ABHD14A, LUZP1, PDXDC1, SUMO2, KLRG1, ZFAND2A, ATP6V1E1, PER2, YTHDC2, PEPD, ITPA, PIN4, HAPSTR1, TMC8, ZNF736, FAS, CNBD2, RNPEPL1, CRIP2, GNB1, USP16, SNRPG, CD3G, SLC25A5, HLA-F, GPATCH2L, KLF10, CRYBG1, MBD2, PCM1, NFIC, CCDC69, CORO1A, VPS29, DUSP8, IP6K1, HCST, SMS, AP1S1, FYTTD1, MCUB, NFE2L2, STAT1, SURF1, RPL3, NDUFS5, TMEM230, GFUS, MARCHF2, SH3GLB2, FYB1, IFI27L2, TPGS2, MPC1, DAD1, CCDC88B, STUB1, KIF13B, NRDC, STK10, ELOB, EBP, NDUFA12, AGO2, STX8, TADA2B, RIT1, ITCH, FBXW4, ENSA, MT1E, CBX5, GMEB2, RPN2, RHBDD2, POLR2E, YPEL5, PSMA1, CYLD, ERGIC1, RAB2A, SAP30BP, CARHSP1, MRPL23, ZFAND1, IQGAP1, GPRIN3, AURKAIP1, PF4, SELENOT, ATOSA, NXT1, GIPC1, USP47, SH3BGRL3, TCF25, KLF11, CMSS1, CD164, TRABD2A, WDR1, PSMA5, CYCS, NONO, HTATIP2, RAB27A, SNX9, ATP2B1, MT2A, CRTC3, HERC5, TRIM22, PDIA6, STAG2, PRDX1, PUM2, ATM, SEC11C, GTF2IRD2, YME1L1, CCT5, FKBP1A, NPDC1, REX1BD, MORF4L2, HNRNPDL, APBA2, SMAP2, PRKAG2, RCN2, NDUFC2, ANXA11, STIM2, LSM3, ARHGEF1, RPRD1B, TMEM14C, SLFN5, PARVG, KLHL24, KRT10, PSMB3, LIMS1, MCRIP1, RPL23, GCHFR, CD27, ADD1, PRDX5, SMDT1, INPP4B, PIK3C2A, ITPKB, CDKN2D, ADD3, TMEM59, RPL38, PMAIP1, PTGER2, ATP5IF1, MAX, NARF, STAT5A, IMP3, MVD, PLP2, CD63, ADAM19, INTS10, LAIR2, SSBP3, CD7, ICE1, COX5B, PSMD14, ANXA2, URM1, CDC26, RAP2B, CHD1, SNN, VPS26A, USP8, TCOF1, MANF, RASA3, PHF3, SRSF9, NDUFA2, BST2, SYAP1, SCML4, DOCK11, ZNF141, CASP1, LSM4, NCBP2AS2, DDOST, NDUFB4, AK3, TALDO1, JMJD6, PSMD12, SCP2, SNRPC, HSPH1, NOP56, R3HDM2, KRAS, CDC42, DUSP23, ACTR3, TMOD3, PSMB2, IDH3G, ATXN10, SLC2A3, MDM4, FAM204A, KTN1, LGALS9, NR4A2, ARPC4, CHKA, CCR7, APOL6, GNG11, LY6E, ELL2, NCF4, BCL3, MDH2, BLTP1, MAFF, MCTS1, MSN, PRDX4, RGS19, TMEM219, SOS2, TCERG1, ID2, MRPS30, PHF20, DECR1, TYMP, MX1, ZC3H12D, NUDT5, HBA1, CNOT1, BBLN, JMJD1C, APRT, MAP2K3, CCNK, SRSF7, ATP5F1C, RNF6, PHF12, TMEM141, PARP1, EEF1B2, ALKBH5, PSMB8, SLC36A4, BCLAF1, RSU1, VPS13C, GBP5, KLF3, CEMIP2, NME1, ODF2L, LST1, SCML1, TGFB1, TUBGCP5, STOML2, CYBC1, EMP3, RGS14, ARGLU1, GTF2H2, KMT2C, TAB3, BAG1, ICOS, GSDMD, HMGN1, ST8SIA4, FOSB, MAD1L1, LAMTOR3, ITGA4, SELL, LSM2, PNRC2, FABP5, DDX17, RB1CC1, GINM1, TIMM10, FLOT1, EIF3D, ABCF1, DCTPP1, BNIP3L, TKT, PAXX, DPM3, SH3KBP1, IRF9, NELFE, PPP1R10, LAMTOR1, PKM, TENT2, MIEN1, TOM1, NTAN1, NAA38, KLF13, ACSL3, CNN2, ZEB1, TLK2, CFAP68, TIMP1, ZNF688, GZMM, FDPS, HLA-DQB1, TLE3, THBS1, NKTR, DDHD1, ARL4A, MAP4K3, VTI1B, NCOA1, RANGAP1, RNF114, N4BP2L2, EIF3K, CAPNS1, CHCHD10, NEMF, PLSCR1, CD8B, SDF2L1, ARMC8, EIF2S3, LRRC8C, OSTF1, GLRX5, PIGA, EMD, OTUD5, PREX1, SYPL1, RNF138, GGCT, MYO1F, CLDND1, ZNF483, XBP1, ECHS1, RGS1, PCNP, FSAF1, GLG1, ARPC5, GNAS, GIMAP7, CHD6, MALT1, TSC22D3, PDE4D, PDIA3, IRF7, RANBP2, GPX4, WDR45, EIF4E, CLIC1, HLA-DPB1, IL10RA, RPL13A, ERAP2, RNF38, SLC66A3, ITGB1, ST3GAL1, SUN2, ZCCHC14, NPAT, TSPAN3, YWHAZ, LAMTOR5, LENG1, KLF6, SIPA1, FKBP11, ATP5MK, HIPK2, NCOA7, PLAAT3, UQCRH, TPST2, PYURF, RPL37, FLNA, COMMD7, TMEM208, APOBEC3G, AKAP13, HLA-DQA2, ERCC1, TUBA1C, MED8, CSGALNACT2, CNPY2, BIRC2, H4C3, CISD2, TSTD1, MYDGF, ZNF593, COMMD4, MRPS34, CLIP1, YIPF5, KXD1, ISG15, GCH1, DNPH1, UBE2D3, MAP4K4, MAP3K12, ME2, EXOSC1, BUD31, SHLD1, WDR43, COX20, LPP, TNFSF8, DENND6A, BATF, MTMR6, IER5, GADD45GIP1, TBCB, TNFRSF4, TENT5C, RALY, CTDSP1, ANAPC5, MT1X, ERMN, ZBTB10, RPL36A, UBE2J1, LMBR1, TMED9, PSMD5, ETHE1, HBA2, AUP1, PSMA3, VAV3, GKAP1, CCDC167, TMED3, UQCR11, NSFL1C, COPZ1, CSNK2A2, MGMT, MAN2A1, DMTF1, NTMT1, COX14, SOD2, COMMD1, GPSM3, NDUFAB1, SRI, CLK1, H1-3, TOMM22, PPP1CB, TTC39C, LY9, CH25H, COX8A, DNAJB6, TUBA4A, LYRM2, HLA-C, S100A4, IER2, PBXIP1, ITM2C, RGS16, JAK3, SVIP, GPATCH4, YWHAQ, FNBP4, HPGD, RPS21, JOSD1, ARIH1, MYO1G, KRTCAP2, NDFIP1, MXI1, ATP6V0B, ZFX, DGUOK, RPS27L, RYK, RNF10, DNAJC19, ARHGAP45, TBCA, CEP120, LRPAP1, PRELID1, NOP53, ATP6AP1, PHACTR2, USP37, SOCS3, UROS, SELENOK, TRAPPC6A, POLR2F, CWF19L2, SNRPA, CPSF7, FOXP1, TANK, XPO6, SMPD4, TMEM126B, KPNA6, HERPUD1, PDLIM2, ATP5F1E, BRWD1, UBE2V2, NDUFA3, CAMK4, HDAC1, NCOR2, ROMO1, CFLAR, SCAF11, HLA-DRB1, FIBP, CCDC57, UBB, TAP2, TLN1, RAN, UBC, RNASET2, ARL4C, EXOC4, CD48, MT-ND3, ATOX1, AP2S1, IFT25, STX10, TMEM65, ANKRD44, DRAP1, EPB41, MYCBP2, SETD2, DUSP5, CSTB, GPR171, TNFSF10, PEBP1, RBM38, CALR, CD47, ZBTB4, GTF3A, PPIB, MEA1, POLE3, DHX15, PRR7, SH3BGRL, HIGD2A, TUBB, TLE5, CLNS1A, RASGRP2, ADIPOR1, ANAPC11, TGOLN2, CHMP2A, FOXO1, STARD10, TSHZ2, ZMAT2, SIRAL2, RPS6, DUT, TNIK, CAPZB, EIF2AK2, CCND2, NDUFA13, FAF1, NOL11, WNK1, NUP58, NUCLEOLIN, RELB, TMEM170A, WASF2, IKZF5, TSTD2, GYPC, PAG1, ZNF791, CHD3, HMGN3, CPNE1, ISG20, PLGRKT, CMPK2, PPP1R7, NDUFS8, PTCD3, STOM, EIF3H, KGD4, SLC2A4RG, ATRX, TUT4, CCDC66, CFL1, RRP7A, CAST, CD6, SP100, AREG, HSP90AB1, FAM76B, TMEM256, LGALS1, CCL28, SH3YL1, IFRD1, NOB1, HBB, TMEM9B, TOR1AIP1, CCDC85B, TPI1, PLCG2, LLPH, RNF126, PYCARD, ANTKMT, IDI1, TES, TAGAP, RER1, CYBA, SRP19, CLTA, WAS, FOXK2, SAT1, PPIA, TBC1D10C, SUCLG2, RPL17, LCOR, DNAJA1, RCAN3, WDR26, TADA3, GLIPR2, POLR2M, TRADD, ATP5PF, PCBP1, BTG2, GABARAPL1, GNAI3, BRK1, FNIP1, PITHD1, SIPA1L1, CCT6A, NBL1, REXO2, YWHAB, SFSWAP, SUPT6H, CDK2AP2, TRIB2, USP12, BAD, PTPRC, ADI1, ANKLE2, TAF1D, CREBBP, ZNF451, TPR, SPCS1, BMI1, ZNF708, UBE2L3, XPC, MGST3, NIBAN1, SELENOM, PREPL, SNX5, ZFAND6, CD52, GTPBP6, C1QBP, GNA15, TMEM205, GBP1, RHOH, PRDX6, GNG5, NINJ1, ITGB2, SLC25A36, UTS2, ILF3, NSD3, BABAM1, ZNF274, SSRP1, ASPSCR1, PSMA2, ZC3HAV1, ATP6V0E2, UBE2J2, IL15RA, RLIM, TIMM8B, HEXD, EID1, ARID4B, COPS6, NR3C1, C16orf54, HDGFL3, PTMA, NCK2, PHPT1, MCL1, PDIA4, CHURC1, PRKX, ARPC1B, FOXK1, GZMA, NT5C, ZNF638, PLEKHJ1, RPS29, NLRC5, CCND3, IFIT3, SDF4, CTSW, PRR13, APOBEC3C, CDK5RAP1, SAMD9L, GAPDH, UPF1, DDX6, RPL36AL, RPAIN, KCMF1, ZNF706, ADPGK, TACC3, FHL1, ITGAV, OS9, IL2RG, ABCA1, CD69, UCHL3, IFT20, SPEN, MRPL11, XPO4, GOLGA8B, UBE2L6, TRA2A, AGTRAP, ERI3, EFHD2, RNF181, TRAPPC2L, SYTL1, TMSB10, CMPK1, RALBP1, SQSTM1, PHF14, LENG8, C22orf39, CTNNAL1, SNF8, EEF1A1, CCT7, ATP5MG, OFD1, GRK6, SRSF3, DPP4, HIPK3, IKZF3, PLAC8, FAM120A, IDH2, PAFAH1B3, ARHGEF6, CAPN2, TNFRSF18, SEM1, YTHDF2, RHOG, EIF3L, BIN2, C12orf75, MRPS12, GPR183, SLC25A39, N4BP2L1, DAZAP1, DYNLL1, PFN1, VASP, PNISR, PSMB6, PHLDA1, UBQLN1, PPCS, ACAP1, ZFP36L2, MPG, ATF7IP2, SH3BP1, LGALS3BP, NAPA, CSK, CNPY3, TNFRSF10B, PCIF1, GBP4, OST4, SREBF1, ATP5F1D, YTHDC1, NT5C3B, KANSL2, COMTD1, NUDT1, MTHFD2, FAAP20, PPIF, CUL4A, CHD2, C1D, MRPL41, DHPS, OAZ1, ZMYM2, CARD16, PCBD1, FHIP2A, LSM1, FAR1, MIF, GMFB, DTX3L, NICOL1, MTCH1, RNF7, TPGS1, BAX, OTULINL, ZHX2, SC5D, PHB1, AFF4, FAM111A, RPS6KA3, SNRPN, CACUL1, TXNL4A, LRP10, MAPK1IP1L, TSR3, RPL31, PARP9, ZNF331, FOS, RPS26, PDE3B, GPR108, DYNLRB1, DGCR6L, SLC38A1, LBR, MAP3K2, LSM7, CDK17, EIF4A3, MRPL48, SSU72, FERMT3, SELENOH, DCTN6, RBM8A, ICAM3, IRF2BP2, CHPT1, TUFM, MIGA1, IMPDH1, PSMG4, OAS3, SFMBT2, PTPN7, CLEC2D, PHF1, BPGM, CD4, CTSC, SEPTIN6, NDUFA11, MYL12A, KLF9, RASAL3, SAMD1, NSG1, SESN3, SCAND1, TRABD, LAG3, USP36, TNFRSF10A, TRMT112, CDK5R1, VKORC1, SMARCC1, PPIG, EIF1AX, ZNF766, ZNG1E, PTP4A1, NECAP1, LAGE3, ADPRM, SNX3, VEGFB, AHNAK, SUB1, TMEM258, ENO1, HM13, POLR3GL, KDM7A, NAAA, CRY1, SNRNP25, MRPL51, PPP1R14B, RCSD1, HNRNPA1, FAM133B, UBXN7, TXN2, LRBA, PDCD4, STK4, FAM168B, KAT6B, TMEM248, MRPL52, LAMTOR2, GPR137, PHF20L1, BCAP31, VIM, GSTK1, TCF7, FUBP1, EHD4, ERGIC2, FBXW5, COPA, TSPYL2, GRK5, RAD21, SLC35E1, PTBP2, WDR83OS, HINT1, ZBP1, AKT1, UBXN1, ADGRE5, POFUT2, TXK, ANKRD13A, DIAPH1, NAA25, SF3B2, DBI, CCT3, TCEA1, BCL7C, FUNDC2, RPL4, BSG, TAP1, GAPVD1, PDCL3, NUP50, IARS2, IFI44L, PARK7, GABARAPL2, RALGAPA1, CSNK1E, PPT1, NKG7, CEP95, KDM2A, USP22, DLD, PSIP1, ZAP70, PSENEN, SUPV3L1, C6orf62, LARP1, NDUFB9, CSNK1D, C1orf122, CYRIB, SSR3, EIF4A1, MAPK8, USP11, ERN1, TRIM8, MAP2K2, ATP11B, IFITM1, HSPA8, LYAR, NAE1, CDC42SE1, CCDC25, B2M, ZNHIT1, MZT2A, HMOX2, CD3D, EIF3E, ARPC2, PRDM1, METTL23, CGRRF1, TMEM147, VPS28, FBL, DHX40, CD55, S100A8, YPEL2, S100A11, RGCC, CNOT6L, CCDC107, CKLF, SP110, IER5L, USP7, DNAJC9, PRDX2, PFDN4, CASK, CASP4, RAC2, FLT3LG, SMIM10L1, ZDHHC20, CAP1, DNAJB1, TIMM13, ZFP91, MICOS13, SEC61B, ZBTB16, CFDP1, PFKFB3, DHRS7, LTA4H, TUBA1B, DDX52, FBXW7, SAMHD1, KBTBD4, PDXK, ITM2A, BACH2, ACAP2, SDHAF3, H1-10, RABIF, RNF130, TMUB1, ARHGAP4, SAT2, DDX50, RASSF1, MMP24OS, MYL6, NDUFV1, PELI1, ETFB, VAMP2, GPCPD1, PSME2, BBX, SNX17, HSP90B1, NMRK1, POLR2G, TZMP1, M6PR, RBL2, MAP3K8, SYF2, ZBTB35, RNF216, COX7A2, CCNI, VSIR, YTHDF1, GMFG, UVRAG, NEIL1, STX11, HSD17B10, PPM1B, GNAI2, IQCB1, YIF1A, TMBIM4, HSBP1L1, STING1, NDUFB8, BSDC1, POLR2J, DDIT3, CORO1B, AP3M2, PSAP, ERP29, TP53BP2, IFITM2, ACTN4, RASGRP1, CANX, THUMPD3, PTPN6, SSNA1, COMMD2, PSMC5, ATP2B4, NAA10, JOSD2, RBL1, RNASEH2C, GSPT1, ITM2B, LITAF, PIP4K2A, RPL21, CTSZ, RRN3, DPP7, XAF1, TNKS2, NDUFAF2, VMP1, PTPN2, TAX1BP1, FTH1, SMU1, PIEZO1, BAZ2A, MAP3K5, RNF213, CSNK2B, RGPD5, AKR1A1, PGRMC2, SRRM2, TAPT1, S100A6, RIC1, HLA-DMA, HBP1, MOB1A, RPL22L1, DHX36, NAMPT, TRIM23, NDUFS7, IFI16, PPM1A, DDX21, FAM50A, MED13, PPP1CA, TNFSF12, RORA, ALOX5AP, CD226, MRPL43, TRAF3IP3, MX2, RPS20, AIP, PTMS, TNIP2, PTPRA, SUGT1, CDC37L1, RIPOR2, PIN1, ARHGDIB, TRAPPC1, UTRN, ABI1, CDK11A, RFXANK, ARL6IP4, PLEKHO1, ABRACL, UBE2S, CD53, GIMAP4, GPR65, NDUFA6, CAPN1, CALM3, ZNF428, NINJ2, PA2G4, PRMT1, RASA2, SLBP, P4HB, NLRP1, NUDT16L1, LUC7L, ADAR, IL6ST, SMARCB1, CCL5, IST1, SKAP1, SSB, HERC1, TAB2, TAGLN2, THOC7, ANAPC15, SPAG7, RBIS, COMMD8, MECP2, CD83, MTRFR, PMF1, HLA-DPA1, PDCD6, PER1, ARHGEF7, IL32, UCP2, LPIN2, NAXE, AGFG1, H3-3A, PAFAH1B2, UGCG, BICDL1, EDF1, CISD3, NUS1, UBE4A, VAPB, OARD1, IL2RB, SLC25A11, NXPE3, SSH2, HOPX, PIM1, NEDD8, IL27RA, ARLN, HABP4, ETS1, BRD7, IFI35, GUK1, DOCK8, COPS5, TRAPPC10, ZC3H8, GHITM, KLF2, CAPZA1, PGAM1, MRPL10, ACADVL, SEC22C, RAB11FIP1, MAP2K1, SNRPD3, APBB1IP, ZNRF1, SSR4, HMCES, TIAM1, SRSF11, CYB561D2, DEAF1, KLF7, ZRANB2, PKN1, TAF15, DDX54, HSP90AA1, GATAD2A, MAP4K1, MRPL20, CD320, IL4R, SRM, VOPP1, MT-ND4L, RPL27A, JTB, EIF1B, LDLR, COPE, RBM48, MAZ, VDAC1, LAT, PTP4A2, GET3, PPBP, PHC3, ARFGEF2, PIGK, B9D2, MMGT1, FYN, ARPC3, RPS6KB1, KDSR, DUS1L, LTB, SVBP, BANF1, SET, CRIP1, MRPL21, ANXA5, GATA3, SFMBT1, BLOC1S1, TIPARP, KDM6A, CYFIP2, ARRDC2, TMEM41B, UQCR10, RANBP1, IL12RB1, FKBP2, HLA-DRA, TNIP1, ARL2, DEK, ITGB1BP1, PMPCB, SNRPD1

Column: Table3.xlsx-pDC-names
Genes (929): RPL27A, MCL1, RPS11, NSA2, LDHB, EIF3D, ICAM3, SAMHD1, DENND10, CIAO2B, CPXM1, PEF1, RPL15, MYL12A, RPL9, RPL36A, FGD2, LAP3, IRF7, GLO1, CD81, NDUFB5, RPLP2, THBD, PDE4B, NDUFS2, RPL10, IFI44L, SEM1, MIF4GD, CWC15, SLC25A3, TAF9, MPEG1, NIN, CSNK1D, H1-0, PNO1, PDLIM1, TUBA1A, MYD88, MZB1, HARS1, PPP1CB, GSTM5, EIF3H, UBR5, TMSB10, ARL2BP, CYTL1, ETS2, CEBPZOS, SPINK2, RPS19, NDUFA11, LILRA4, KIAA0232, GNG5, PIGA, STIM2, GADD45B, CBX4, RPS5, PAPSS1, COX6A1, TSPO, CPNE3, HMGB3, AVP, CEP20, BAALC, HLA-DQA2, CTSS, ATF5, CCT6A, EIF3G, ARPC5, EIF4H, IRF9, PPP2R5C, MIDEAS, ST3GAL5, IFI35, SELPLG, PLEK, ARPC3, APEX1, DARS1, SLC15A4, PABPC1, SERPINB1, UBTF, GNAI1, RTN3, RPL35A, IFIT2, ATOX1, VPS13C, PDIA6, APRT, XAF1, TOR1AIP2, ARFGAP2, CTSZ, RWDD1, HLA-DPA1, DESI2, FAM124B, PPP1R14B, RHOBTB3, GSTM3, PHC2, FOSL2, ERAP2, CRBN, DNAJA1, H4C3, MTM1, PDCL, STAT1, DDIT3, POLR2J, RPL24, RPL14, EIF5A2, FXR1, PARVG, EIF3E, TUBB, GBP2, NCOA4, SMAD3, ISG15, C12orf75, SYNGR2, IL18, ABO, CCDC88A, AKR1C3, RPL39, MSANTD3, TMEM243, UGCG, RSL24D1, ACADS, TAP1, RPS7, CCNG1, HINT1, TPT1, MRPL45, MGST3, LCP1, RSRP1, YWHAZ, DOCK2, LATS2, BTF3, NDUFS1, CD2AP, DTD1, MPC2, RAB11FIP1, POMP, DYNC1H1, MPST, LDLRAD4, RNASET2, TNIP1, MT-CYB, YPEL5, CITED2, AFF3, PRDM2, COBLL1, COX8A, UBE2B, FUS, SYPL1, SLC2A3, CLPP, ACTG1, SKI, ADIPOR1, TAF1D, MAN1A1, SFT2D1, LMO2, ODC1, CYBA, FDX1, PSMA1, PRKACB, MSI2, MATK, TAPBP, TMA7, SSBP2, XBP1, BTG3, SKAP2, CALR, HMGA1, TMSB4X, PRRC2C, TIMP1, BCAP29, GPBP1, RPS20, MTHFD2L, NACA, CRELD2, SMPD3, ATP6V0E1, LRP12, MMGT1, RPL17, CSNK2B, RPL36AL, ENO1, CUTA, TBL1XR1, VAT1, SYNJ2, NDUFB9, YIPF3, NEU1, OST4, DDAH2, GRB2, RPS13, MARCKS, PSMG1, ZNF451, EFHD2, TXNL4A, CDV3, HEBP2, FABP5, HLA-DRB5, ANP32B, CTSC, TLE3, PSTPIP2, NT5C, CYCS, KLF9, SCAF11, WDFY4, SLC39A3, MLF2, PAIP2, CFAP68, EVI2B, IER2, PTAR1, HEBP1, RBMX, RPS15A, RAD23A, COX5B, UQCR11, ANKRD28, FHL1, KLF2, IGFLR1, DERL1, ALOX5AP, CHST11, BEX2, ZFAND2A, FAM107B, TBCB, IL10RA, SIVA1, SUPT4H1, ATP5F1E, CNPY3, TKT, GPI, DIPK1B, MACROH2A1, RTF1, ITM2A, PTPN1, PSMB6, CHMP4A, CCDC50, ARID4B, FCHSD2, PCGF5, BCR, BCL11A, GMFG, SESN1, IGBP1, CNBP, HAUS2, ATP2C1, HBA1, MT-CO2, PER1, SFT2D2, RPS28, RIN3, BASP1, DUSP1, BCL3, TSC22D3, MECP2, HNRNPA2B1, PHTF1, ATP5MC3, GDI2, RGS1, RNASE6, GABARAPL1, PRXL2C, SEC11A, DDHD1, TRIM22, SEL1L3, RPS6, TASOR2, DERL3, KLF7, RPL26, ARLN, MBOAT7, NENF, MT-ATP6, KLF10, PSMB1, METAP2, PMAIP1, NIPSNAP2, SLC7A5, SIAH1, GOLGA7, NRIP1, ZBTB16, CDC40, RPS3, CD74, OCIAD2, PFDN1, RPL36, RPL4, RPS26, IMPDH2, LTV1, NT5M, PIM1, RPL30, CNOT2, PLIN2, RNMT, CTSW, CTNNA1, DAPP1, HSP90B1, NAP1L4, TRAPPC10, CFL1, MIER1, LSM1, NFATC2IP, PSME1, SUB1, RPL10A, MTRF1L, POM121C, RPSA, RNF10, RASSF1, HLA-E, YWHAB, PEX2, RELL1, SERF2, TMEM256, HDAC8, HLA-DRA, FCER1G, TFPI, NUB1, IL2RG, ARF1, RPL6, CHMP2B, RPL38, SPIB, PIK3R1, PTGES3, ZFP36L2, AIMP1, RSBN1, ARRDC3, DBI, CFLAR, RIT1, ATP5MF, IRF8, COPE, PKIG, FYRD1, RPS24, NBL1, HOXB2, GNA15, RPS4X, LYL1, CHCHD10, H2AJ, RNF130, HMGA2, CD4, CLIC1, GRN, PAXX, SF3B6, BCLAF1, HOXA10, RAB13, YY1AP1, RPS14, IRAK3, ARPC1B, JUND, PPP1R16B, PPP1R2, TCP1, KLHL24, CIB2, PHF20, GADD45A, PNISR, LDHA, RACK1, TRMT112, CYB561D2, PCMT1, GAS6, PCBP2, GLUL, FOS, TARS1, RPS3A, TRIM33, CDK2AP1, LMNA, GYPC, TPGS2, UCP2, PARP14, ZBTB43, CCT4, RPL5, MTCH1, LAMP5, NPDC1, EIF3L, SUN2, ACTR1A, DCTD, NPRL3, RPL12, HOXA9, RPL32, SLC30A5, MAD2L1BP, HECA, MYL6B, CD99, LETMD1, MAP3K2, BLOC1S1, ANKRD12, SCT, BCL2L11, CTDP1, FKBP2, PHPT1, CD59, SEC61G, SLAMF7, HSPD1, CHKA, CSF3R, TPRKB, CLDND1, HBS1L, RPL22, SRSF11, DUSP5, CACUL1, TP53INP1, MZT2B, CEBPB, TYMS, PARVB, ARPC2, ANXA1, EHD4, UQCRH, PTP4A2, PTMA, PTBP2, CIMAP1B, HLA-DPB1, MAFF, HLA-DQA1, EIF4A3, CLIC3, HLA-DRB1, SYNGR1, LY96, RPS23, ESD, DDX5, GSTO1, SMS, CCNB1IP1, MEST, EREG, CD48, TSPAN13, OTULINL, VIM, RNF103, RPL23, UNC93B1, RUFY3, ZFP36L1, PEDS1, TPM4, NAPA, CYBB, RPL11, H1-10, ACAP1, DDX3X, IRF4, GSK3A, HNRNPA3, CCNL1, MT-ND5, ADAM19, HAPLN3, SORBS3, GABPB1, B2M, TGIF1, CALM1, PFN1, OSTF1, ZBTB35, ACTR1B, KAT8, NCF1, PLD4, PPIB, SP110, STAU1, RPS9, CCND2, RPL34, SMIM3, IP6K2, HLA-F, AIF1, RPL19, ZNF721, TMEM176B, NPR3, ZYX, TSC22D1, OSER1, SAMD4B, RPS10, UVRAG, BRI3, CARD19, DDX46, RNF213, NUCLEOLIN, OAZ1, SERBP1, DAP3, LEPROT, ALDH1A1, SMC6, SELENOS, PSMB8, ATP5PO, PPM1K, EIF2AK2, CD69, NOP53, KRT18, DCTN2, YBX3, RFLNB, TNRC6B, PRDX5, RAB8A, SYK, IFI16, MRPS27, IRF1, NDUFA2, BTG2, BEX3, RPS15, MAP7D1, ATP5MC2, RPL37A, OXA1L, TALDO1, IGFBP7, NDUFS5, RAB34, ZNF766, ID3, YWHAH, BUD23, SLC39A8, FKBP8, COX4I1, PSMA7, MMADHC, PARK7, CAMLG, RPL18A, SELL, RPL7A, COMMD3, STING1, SLC25A36, UPP1, ARMH1, VOPP1, H1-4, SLC20A1, PPCS, HLA-A, FOXK2, PCNX1, IFRD1, VPS37B, AMD1, SURF4, EIF3M, MYL12B, HSD17B11, CCNI, EBPL, RPLP0, RPS21, ZNF331, SSNA1, MKNK1, PSMB10, ZKSCAN1, MFGE8, CCNY, EGFL7, RPLP1, ZFR, TGFBI, RPL3, BRWD1, SDCBP, RPS12, GZMB, CSTB, CMTM3, ATG101, SOCS2, PELI1, NDUFS7, RABGAP1L, TWSG1, NDUFS8, ARL8A, INAFM2, STMN3, HNRNPA1, RAB32, RTRAF, LAMTOR1, CGGBP1, CNST, FOXO3, RPL13, LTBP3, ANKRD11, NDUFA1, RPS6KA4, EIF4G2, CD83, TRH, RPS8, MYL6, EDF1, LTA4H, CASP4, TRAF4, ABHD15, PCNP, KDM5B, RPL29, MPRIP, ERG, GSDMD, HOXA5, MDK, PPIA, EIF2S3, EML4, CCNDBP1, SF3A2, MRPL14, VPS26A, PSMB3, MT-ND4, DDX21, FKBP5, MGAT4A, PABPC4, CDYL, CCDC12, COX6C, PHB2, STIP1, ASAH1, SUMO1, SSR4, EVA1B, AP2M1, ISG20, EEF2, NPC2, VMP1, HOPX, PTPN2, ATP5F1B, NUFIP2, EIF3I, PLEKHJ1, BANK1, LSP1, DUSP11, TLN1, MRPL37, ADAR, SEC61B, PHACTR2, CD151, HLA-B, CAT, DDX24, HLA-DQB1, HLA-C, ATP5ME, TBXAS1, GPR183, DPYSL2, NPW, URM1, RESF1, H2AC25, LAPTM4B, SERPINE2, JAK1, BRD2, GATA2, NFIL3, SWAP70, UQCRB, CHID1, LIMS1, CTSH, CEP57, SMIM24, CDK6, PSMB9, RFC2, ARL4C, ZFAND1, SF3A1, SPCS1, SMARCA5, HINT2, RAN, AURKAIP1, PRSS57, EPC1, ACP1, WARS1, EIF1B, SPCS3, PYCARD, SAP30, SMN1, C12orf76, UBE2H, MSRB3, F2R, DYNLT1, GAPDH, PRDX2, SERPINF1, HADHA, DIPK2A, YBX1, COXFA4, USP22, MARCHF5, PRAM1, ST13, PSME2, SMOX, RPL18, TYMP, NAE1, RGS2, ANAPC16, CYRIB, JCHAIN, CLU, RC3H2, SRSF3, PIGP, ZNF274, HMG20B, HLA-DMB, LGMN, RELA, RPL8, H1-3, PDIA3, ARF3, KRT10, AATF, CST3, RALY, NDUFB8, LYRM1, S1PR4, UBL5, NGLY1, ID1, RPL31, CLTA, MSN, BEX1, EIF5, PLAC8, ACTB, ATP6V0B, MAX, DCP1A, RPL37, NRDC, MTMR3, KLF3, SCCPDH, HERPUD1, MX1, LTB, PSMF1, CRYGD, STAT3, RPL35, MARCKSL1, MOB1A, SSH2, HLA-DMA, CD38, CREG1, TESMIN, ACTR2, ATP5MC1, UQCRFS1, RPS18, PRNP, CALM2, VDAC3, SRPK1, AP2S1, HDGFL3, USP6NL, TMBIM6, EEF1A1, GNG7, S100A6, CNIH1, ABHD14B, SYF2, RFK, STRAP, ZCCHC17, HNRNPH2, RPL7, RHOB, LUZP1, TMEM208, HEXIM1, UBALD1, EEF1B2, FAM8A1, LRRFIP2, NOB1, MLLT3, NDUFB2, ARID5A, CD34, TMEM106B, SRSF7, SULF2, FXYD5, AREG, RPS2, MT-ND2, DYNLL2, CCT7, SELENOT, CD9

Column: Table4.xlsx-Sheet1-gene
Genes (53): GNG11, RNF11, MMD, SPPL3, MTURN, MKRN1, SNN, STX11, RIPOR2, BNIP3L, TUBB1, PPM1A, MBP, DNAJB6, PNMA1, RAC1, GADD45A, RUFY1, FAM110A, RBBP6, GRAP2, SMIM5, MT-CO2, ADIPOR1, ITGB5, NCK2, MT-ND1, TMEM140, UBL4A, SIAH2, INAFM2, YPEL5, SH3BGRL2, H2AC6, PGRMC1, GNAZ, CAVIN2, CTTN, DOK2, RPA1, SPARC, AKAP19, ACRBP, SLC40A1, PIP4K2A, TSC22D3, RAP1B, SMIM10L1, DAPP1, ENKUR, H3C10, CCDC85B, MT-CYB
